Paper: PMC3616836
Source: Rummagene, which extracts columns of genes from supplementary tables. Genes are given as human symbols even where the study used another organism, and not in the table's order.

Column: v1.xml-Table_1-skin_color_score
Genes (10): ASIP, BNC2, DBNDD1, EIF6, HERC2, IRF4, MC1R, PPARGC1B, PRDM15, TYR
